Paper: PMC13703075
Gene lists read by software from the paper's tables and supplementary files (Rummagene). Names were converted to human gene symbols, whatever the organism studied; row order is not kept.

Column: v1.xml-Table_1-AAT
Genes (18): SFXN1 SFXN2 SFXN3 SFXN4 SFXN5 SLC15A3 SLC15A4 SLC1A4 SLC25A38 SLC38A1 SLC38A3 SLC3A2 SLC66A1 SLC6A20 SLC6A6 SLC6A7 SLC6A9 SLC7A5
